Paper: PMC10111050
Source: Rummagene, which extracts columns of genes from supplementary tables. Genes are given as human symbols even where the study used another organism, and not in the table's order.

Column: fimmu-14-1135617.nxml--GENE_ID; fimmu-14-1135617.nxml--Ensemble_id
Caption: HTRA2, KIF18A, DAP3. The weight of each gene in this model was stated in **Table 1**  15 key genes involved in anoikis-related prognostic model constructionENSG00000118046ENSG00000110092ENSG00000105851ENSG00000196730ENSG00000168040ENSG00000110090ENSG00000122691ENSG00000107262ENSG00000172613ENSG00000251562ENSG00000140538ENSG00000149968ENSG00000115317ENSG00000121621ENSG00000132676
Genes (14): BAG1, CCND1, CPT1A, DAP3, DAPK1, FADD, HTRA2, KIF18A, MMP3, NTRK3, PIK3CG, RAD9A, STK11, TWIST1

Column: Table_1.xlsx-640_Args-BMF
Caption: repositories. The names of the repository/repositories and accession number(s) can be found in the article/**Supplementary Material**  Click here for additional data file
Genes (473): ABHD2, ABHD4, ABL1, ACP1, ACTB, ACTG1, ADAMTSL1, ADCY10, AFAP1L1, AFP, AKT1, AKT2, AKT3, ANGPTL2, ANGPTL4, ANKRD13C, ANXA2, ANXA5, APOBEC3G, AR, ARHGDIA, ARHGDIB, ARHGEF7, ATF2, ATF4, BAD, BAG1, BAG4, BAK1, BAX, BCAR1, BCL2, BCL2L1, BCL2L11, BCL2L15, BCL2L2, BDNF, BID, BIN1, BIRC3, BIRC5, BMF, BMP6, BNIP3, BNIP3L, BRAF, BRCA1, BRCA2, BRMS1, BSG, BST2, BUB1, BUB3, C5AR1, CALR, CASP10, CASP2, CASP3, CASP6, CASP8, CASP9, CAV1, CBL, CCAR2, CCDC178, CCDC80, CCN1, CCN2, CCN6, CCND1, CCR7, CD151, CD24, CD36, CD44, CD63, CDC25C, CDC42, CDCP1, CDH1, CDH2, CDH3, CDK1, CDK11A, CDK11B, CDK2, CDKN1A, CDKN1B, CDKN2A, CDKN3, CDX2, CEACAM1, CEACAM3, CEACAM4, CEACAM5, CEACAM6, CEACAM8, CEBPB, CEMIP, CENPF, CFLAR, CHEK2, CLDN1, CLDN18, CLIC4, CLU, COL13A1, COL4A2, CPEB2, CPT1A, CRABP2, CRIPTO, CRYAB, CRYBA1, CSK, CSNK2A1, CSPG4, CTBP1, CTNNA1, CTNNB1, CTNND1, CTTN, CXCL12, CXCL14, CXCL8, CXCR4, CYCS, DAP3, DAPK1, DAPK2, DLG1, DNMT1, DOCK1, DOK2, DYNLL2, E2F1, EDA2R, EDAR, EDIL3, EEF1A1, EEF2K, EFHD2, EGF, EGFR, EHMT2, EIF2AK3, ELANE, ELAVL1, ELK1, ENDOG, EPHA2, EPHB6, ERBB2, ETV4, EZH2, EZR, F10, F3, FADD, FAS, FASLG, FASN, FBLIM1, FER, FGF2, FN1, FOXA1, FOXC2, FOXO3, FYN, GDF2, GKN1, GLI2, GLO1, GLUD1, GNE, GRHL2, GSK3B, GSTP1, HAVCR2, HGF, HIF1A, HK2, HMCN1, HMGA1, HMOX1, HOXA10, HRAS, HRC, HSP90B1, HSPA1A, HSPB1, HTRA1, HTRA2, HTRA3, ID2, IFI27, IGF1, IGF1R, IKBKG, IKZF3, IL17A, IL1RAP, IL6, ILK, INHBB, INSR, IQGAP1, IRF6, IRX1, ITGA2, ITGA3, ITGA4, ITGA5, ITGA6, ITGA8, ITGAV, ITGB1, ITGB3, ITGB4, ITGB5, ITPRIP, JUP, KDM3A, KDR, KIF18A, KL, KLF12, KRAS, KRT14, LAMA3, LAMB3, LAMC2, LATS1, LATS2, LCK, LDHA, LGALS1, LGALS3, LGALS8, LMO3, LPAR1, LRP1, LTB4R2, LTF, MAD2L1, MAOA, MAP2K1, MAP2K2, MAP3K1, MAP3K7, MAPK1, MAPK11, MAPK3, MAPK8, MAVS, MCL1, MDM2, MEGF11, MERTK, MET, MGAT5, MMP11, MMP13, MMP2, MMP3, MMP9, MNX1, MSLN, MTA1, MTDH, MTOR, MUC1, MUC4, MYBBP1A, MYC, MYH9, MYO5A, NAT1, NDRG1, NFE2L2, NGF, NKX2-1, NOS2, NOTCH1, NOTCH3, NOX4, NQO1, NRAS, NTF3, NTRK1, NTRK2, NTRK3, OCLN, OGT, OLFM3, ONECUT1, PAK1, PAK2, PAK3, PAK4, PARP1, PBK, PCNA, PDCD4, PDCD6IP, PDGFB, PDGFRB, PDK4, PDPK1, PHLDA2, PIK3C2B, PIK3CA, PIK3CB, PIK3CG, PIK3R1, PIK3R2, PIK3R3, PIN1, PIP5K1C, PITPNC1, PLAT, PLAU, PLAUR, PLG, PLK1, PPARG, PPP1R13B, PPP2CA, PPP2R1A, PPP2R2A, PPP2R2D, PPP2R5A, PRDM1, PRDX1, PRDX4, PRKACA, PRKCA, PRKCI, PRKCQ, PRKD1, PRP4K, PTEN, PTGS2, PTHLH, PTK2, PTK2B, PTK6, PTPN1, PTPN11, PTRH2, PXN, PYCARD, QSOX1, RAC1, RAC3, RACK1, RAD9A, RAF1, RANBP9, RB1, RBFOX2, RBL2, RELA, RHOA, RHOB, RHOC, RHOG, RHOQ, RIPK1, ROCK1, ROR1, RPS6KA3, RPS6KB1, S100A11, S100A4, S100A7, SATB1, SBSN, SCRIB, SDCBP, SEMA7A, SERPINA1, SERPINB1, SERPINB5, SERPINE1, SESN1, SESN2, SESN3, SETD2, SFN, SFRP1, SH3GLB1, SHC1, SIK1, SIK2, SIRPA, SIRT1, SIRT3, SIRT6, SKI, SKP2, SLC2A1, SLC2A2, SLC39A6, SLCO1B3, SLPI, SMAD4, SMAD7, SMARCE1, SNAI1, SNAI2, SNCG, SOD2, SP1, SPHK1, SPIB, SPINK1, SPP1, SPTA1, SRC, SRPX2, SRSF3, STAT3, STK11, STK38, TAGLN, TCF7L2, TFDP1, TGFB1, THBS1, THY1, TIAM1, TIMP1, TJP1, TLE1, TLE5, TLN1, TLR3, TNC, TNFRSF10B, TNFRSF12A, TNFRSF1A, TNFSF10, TP53, TP63, TP73, TPM1, TPP2, TRAF2, TRIM31, TSC2, TSG101, TUBB3, TWIST1, UBE2C, UCHL1, USP11, USP9X, VEGFA, VPS37A, VTN, XAF1, XIAP, XRCC5, YAP1, YWHAZ, ZBTB7A, ZEB1, ZEB2, ZG16B, ZNF304, ZNF32

Column: Table_1.xlsx-283_prognosis-related_Args-id
Caption: repositories. The names of the repository/repositories and accession number(s) can be found in the article/**Supplementary Material**  Click here for additional data file
Genes (282): ABHD4, ABL1, ACTB, ACTG1, AFAP1L1, AFP, AKT1, AKT2, ANGPTL2, ANGPTL4, ANXA2, ANXA5, APOBEC3G, AR, ARHGDIA, ARHGDIB, ARHGEF7, ATF2, ATF4, BAG1, BAX, BCL2, BDNF, BID, BIN1, BIRC3, BIRC5, BNIP3, BNIP3L, BRAF, BRCA1, BRCA2, BRMS1, BSG, BST2, BUB1, BUB3, CALR, CASP10, CASP2, CASP3, CASP8, CASP9, CBL, CCND1, CCR7, CD36, CD44, CD63, CDC25C, CDC42, CDCP1, CDH1, CDH2, CDH3, CDK2, CDKN1B, CDKN2A, CDKN3, CDX2, CEACAM3, CEBPB, CENPF, CFLAR, CHEK2, CLDN1, CLU, COL4A2, CPEB2, CPT1A, CRABP2, CRIPTO, CRYAB, CSNK2A1, CTBP1, CTNNA1, CTTN, CXCL12, CXCL14, CXCR4, CYCS, DAP3, DAPK1, DAPK2, DLG1, DNMT1, DOCK1, DOK2, DYNLL2, E2F1, EDA2R, EDIL3, EEF1A1, EEF2K, EFHD2, EHMT2, ELAVL1, ELK1, ENDOG, EPHA2, EPHB6, ETV4, FADD, FASLG, FASN, FBLIM1, FER, FGF2, FOXC2, FOXO3, FYN, GLI2, GLO1, GNE, HAVCR2, HIF1A, HK2, HMGA1, HOXA10, HRAS, HRC, HSP90B1, HSPB1, HTRA1, HTRA2, IGF1, IGF1R, IKZF3, IL1RAP, ILK, INHBB, IQGAP1, ITGA3, ITGA4, ITGA6, ITGA8, ITGAV, ITGB3, ITGB5, JUP, KDR, KIF18A, KLF12, KRAS, LAMA3, LAMB3, LATS2, LCK, LDHA, LGALS3, LGALS8, LMO3, LPAR1, LRP1, LTB4R2, MAD2L1, MAOA, MAP2K1, MAP2K2, MAPK11, MAPK8, MDM2, MEGF11, MERTK, MET, MMP11, MMP2, MMP3, MMP9, MTA1, MUC4, MYBBP1A, MYC, MYH9, MYO5A, NDRG1, NFE2L2, NOTCH1, NOTCH3, NOX4, NTRK1, NTRK2, NTRK3, OCLN, OGT, PAK2, PAK3, PARP1, PBK, PCNA, PDGFB, PDGFRB, PDK4, PDPK1, PHLDA2, PIK3C2B, PIK3CG, PIK3R1, PIK3R2, PIK3R3, PLAT, PLAU, PLK1, PPARG, PPP2R2A, PPP2R2D, PRDM1, PRDX1, PRDX4, PRKCI, PTEN, PTGS2, PTK2, PTK2B, PTRH2, PXN, PYCARD, QSOX1, RAC1, RAD9A, RANBP9, RBL2, RHOA, RHOB, RHOC, RHOQ, RIPK1, ROCK1, S100A4, S100A7, SATB1, SCRIB, SDCBP, SERPINA1, SERPINB1, SERPINB5, SESN1, SESN3, SFRP1, SHC1, SIRPA, SIRT1, SIRT3, SIRT6, SKI, SKP2, SLPI, SMARCE1, SNAI1, SNCG, SOD2, SP1, SPP1, SRC, STAT3, STK11, STK38, TFDP1, THY1, TLE1, TLN1, TLR3, TNC, TNFRSF10B, TNFRSF1A, TNFSF10, TP53, TP63, TP73, TPP2, TRAF2, TSC2, TUBB3, TWIST1, UBE2C, XAF1, XRCC5, YAP1, YWHAZ, ZEB1, ZEB2, ZNF32

Column: Table_9.xlsx-module_turquoise-A2BP1
Caption: Click here for additional data file
Genes (1847): ABCA10, ABCA12, ABCA5, ABCB1, ABCC4, ABCG4, ABLIM2, ABLIM3, ABR, ACCS, ACHE, ACOT11, ACOT2, ACOT7, ACP6, ACSL6, ACTA1, ADAM22, ADAMTS20, ADAMTS3, ADCY1, ADCY2, ADCYAP1, ADGRA1, ADGRA3, ADGRB2, ADGRB3, ADHFE1, ADISSP, ADPRHL1, ADRA1B, ADRB2, ADSS1, AEN, AFMID, AGBL4, AGRN, AGRP, AGTR1, AHCY, AHI1, AHNAK2, AK5, AK7, AKAP4, AKAP6, AKAP7, AKR1C1, AKR1C3, ALAS2, ALCAM, ALDH3A2, ALDH8A1, ALDOC, ALK, ALPK3, ALS2CL, ALYREF, AMHR2, AMIGO2, AMMECR1, AMOTL2, AMPH, AMY1C, ANGPTL7, ANK3, ANKFN1, ANKRD18B, ANKRD35, ANKRD37, ANKRD6, ANKS1A, ANKS6, ANLN, ANO4, ANO6, ANXA2, ANXA6, APOL4, AQP11, AQP4, ARHGAP11A, ARHGAP21, ARHGAP22, ARHGAP23, ARHGAP26, ARHGDIG, ARHGEF10L, ARHGEF4, ARID3B, ARL4D, ARMC2, ARPP21, ARRDC4, ARSF, ARSG, ARSL, ASAP3, ASB13, ASCL1, ASF1B, ASGR1, ASIC1, ASIC2, ASIC3, ASL, ASMT, ASPM, ASPNAT, ASS1, ASTN1, ASXL3, ATAD2, ATAT1, ATF5, ATP10D, ATP1A2, ATP1A3, ATP1B1, ATP1B2, ATP2B4, ATP6V0A1, ATP6V1G2, ATP8A1, AUNIP, AURKA, AURKB, AVIL, AXL, B3GNT5, BAALC, BAIAP2L2, BAIAP3, BAMBI, BARD1, BAZ1A, BCAR3, BCL11A, BCL2, BCL6, BDKRB2, BEND4, BEND6, BFSP1, BHLHE41, BIK, BIRC5, BLM, BMAL2, BMP7, BMP8B, BMPER, BMPR1B, BORA, BRCA1, BRCA2, BRINP2, BRINP3, BRIP1, BSCL2, BSPRY, BTBD3, BTBD8, BUB1, BUB1B, BZW2, C11orf87, C14orf132, C1QL1, C1QL3, C1QTNF2, C21orf91, C2CD4B, C2CD4C, C2orf15, C4orf33, C4orf46, C5orf34, C9orf50, CA10, CA13, CAB39L, CABLES1, CABP7, CACNA1D, CACNA2D3, CACNG1, CACNG4, CADM1, CADM2, CADPS, CALB1, CALY, CAMK2A, CAMK2B, CAMK2N1, CAMK4, CAMKV, CAP2, CAPS2, CASQ2, CASZ1, CATSPER2, CATSPERE, CATSPERQ, CBLN1, CBLN4, CBS, CBX8, CCBE1, CCDC138, CCDC14, CCDC146, CCDC15, CCDC17, CCDC184, CCDC190, CCDC191, CCDC24, CCDC34, CCDC68, CCDC7, CCDC85A, CCNA1, CCNA2, CCNB1, CCNB1IP1, CCNB2, CCNB3, CCND1, CCNE2, CCNF, CCSER2, CD163L1, CD44, CD9, CDC20, CDC25A, CDC25C, CDC42EP3, CDC42EP4, CDC45, CDC6, CDCA2, CDCA3, CDCA4, CDCA5, CDCA7, CDCA7L, CDCA8, CDH12, CDH18, CDH22, CDH4, CDH6, CDH7, CDH8, CDH9, CDK2, CDK6, CDKL2, CDKN1C, CDKN2C, CDKN2D, CDKN3, CDO1, CDRT4, CDT1, CELF2, CELF5, CELF6, CENPA, CENPE, CENPF, CENPH, CENPI, CENPK, CENPL, CENPM, CENPN, CENPU, CENPV, CENPW, CEP126, CEP128, CEP152, CEP170B, CEP44, CEP55, CEP72, CFAP184, CFAP206, CFAP61, CFAP70, CGB1, CGN, CGNL1, CHAC2, CHAF1A, CHAF1B, CHD5, CHEK1, CHEK2, CHGB, CHL1, CHRDL2, CHRFAM7A, CHRNA3, CHRNB1, CHRNB4, CHST1, CHST9, CIP2A, CIT, CITED1, CITED2, CKAP2, CKAP2L, CKS2, CLCN2, CLIC1, CLIP4, CLMP, CLPB, CLSPN, CLTCL1, CLTRN, CLU, CMBL, CMTM8, CNIH3, CNKSR3, CNR1, CNTFR, CNTLN, CNTN1, CNTN3, CNTNAP2, CNTNAP5, COL11A2, COL20A1, COL22A1, COL25A1, COL2A1, COL7A1, COL9A1, COL9A2, CORO2A, CORO2B, CPAMD8, CPAP, CPEB3, CPEB4, CPLX3, CPNE2, CPNE4, CPNE6, CPNE7, CPNE8, CPNE9, CPO, CREB5, CREG2, CRH, CRIP2, CRIP3, CROT, CRYBG2, CRYGD, CSPG5, CSRP1, CSRP2, CTAG1A, CTAG2, CTCFL, CTNND2, CTSF, CUX2, CXXC5, CYB561, CYB5R2, CYGB, CYP26A1, CYP27B1, CYP3A4, CYP3A5, CYP4V2, CYSTM1, DBF4, DBH, DBX2, DCAF4, DCLK3, DCLRE1B, DCTPP1, DCXR, DDAH1, DDB2, DDC, DDIAS, DDN, DDR2, DDX1, DDX10, DENND1B, DEPDC1, DEPDC1B, DERA, DGAT2, DGKB, DHDH, DHFR, DIAPH3, DIPK1A, DIRAS2, DIRAS3, DISC1, DKK1, DKK3, DLC1, DLG2, DLGAP2, DLGAP5, DLX5, DLX6, DMC1, DMRTC1, DNA2, DNAAF19, DNAH14, DNAI4, DNAI7, DNAJA4, DNAJC5G, DNAL1, DNASE2B, DNER, DNM3, DNMT3B, DOC2A, DOC2B, DOCK3, DOCK4, DOCK9, DOK6, DPF1, DPP6, DPP7, DPYD, DRAXIN, DRC1, DRC3, DRC8, DSCAM, DSCC1, DSEL, DSN1, DTL, DUSP23, DYDC1, DYDC2, DYNC1I1, DYNLT5, DZIP1L, E2F1, E2F2, E2F3, E2F7, E2F8, EBF1, EBF3, ECEL1, ECT2, EDA2R, EDIL3, EFNB2, EFS, EGFLAM, EID3, EIF4EBP1, ELAPOR2, ELAVL2, ELK1, ELL2, ELOVL4, EME1, EN1, ENDOD1, ENDOG, ENOX1, ENPP3, ENTPD3, EPB41L3, EPB41L4A, EPB41L4B, EPDR1, EPHA10, EPHA5, EPHA6, EPHA8, EPHB3, EPHB6, EPHX2, EPS8L1, ERAP1, ERC2, ERCC6L, ERFE, ERI2, ERICH3, ESCO2, ESPL1, ESYT3, EXO1, EXOC4, EXOSC5, EXTL1, EYA2, EYA4, EYS, F2RL2, FAAP24, FABP3, FABP7, FAM110B, FAM111B, FAM13A, FAM167A, FAM20C, FAM222A, FAM3C, FAM43A, FAM43B, FAM89A, FAM90A10, FANCA, FANCB, FANCD2, FANCI, FAT4, FAXDC2, FBXO2, FBXO43, FBXO44, FBXO5, FBXW10, FBXW10B, FEN1, FEV, FEZF2, FGD6, FGF10, FGF13, FGF7, FHDC1, FIGN, FIGNL1, FJX1, FLNC, FMN1, FMO3, FNDC11, FNDC4, FNDC5, FOXC1, FOXD1, FOXM1, FOXN4, FREM1, FRMD4B, FRRS1L, FRY, FRZB, FSTL3, FSTL5, FZD2, FZD5, FZD8, GABARAPL1, GABBR1, GABRA3, GABRA5, GABRB1, GABRG1, GABRG2, GADD45A, GAGE7, GALNT14, GALNT16, GALNT3, GALNT6, GALNT7, GALNT8, GALNT9, GAP43, GARIN1B, GAS2L3, GATA2, GCAT, GCGR, GCH1, GCHFR, GDAP1L1, GDF10, GDPD5, GFRA2, GFRA3, GGH, GINS1, GINS2, GJC1, GJE1, GLDC, GLIPR1L2, GLRA2, GLRB, GLS2, GMDS, GMNN, GMPS, GNAI1, GNG12, GNG3, GNG8, GOLGA8A, GOLGA8B, GOLIM4, GP9, GPC2, GPLD1, GPR155, GPR158, GPR162, GPR17, GPR26, GPR85, GPSM2, GRB10, GRIA2, GRID2, GRIK2, GRIN3A, GRIP2, GRK3, GSC, GSDME, GSTO1, GSTO2, GTSE1, GTSF1, GUCA1A, GUCA1B, H1-0, H1-2, H1-3, H1-4, H1-5, H2AC11, H2AC12, H2AC14, H2AC15, H2AC16, H2AC17, H2AC18, H2AC20, H2AC21, H2AC25, H2AC4, H2AC6, H2AC7, H2AC8, H2AX, H2BC12, H2BC13, H2BC14, H2BC15, H2BC17, H2BC21, H2BC26, H2BC3, H2BC5, H2BC9, H3C10, H3C2, H3C4, H3C7, H4C1, H4C11, H4C12, H4C13, H4C14, H4C2, H4C3, H4C4, H4C5, H4C6, H4C7, H4C8, H4C9, HAPLN4, HASPIN, HAUS3, HAUS8, HBEGF, HCRTR2, HECW1, HECW2, HELLS, HENMT1, HEPACAM, HEPN1, HES4, HES6, HIVEP1, HIVEP2, HJURP, HK2, HMBOX1, HMGB2, HMGB3, HMGCLL1, HMMR, HMX1, HOMER2, HOXC10, HOXC6, HOXC8, HOXC9, HOXD10, HOXD11, HOXD3, HOXD4, HOXD8, HPCA, HPCAL1, HPCAL4, HPDL, HR, HRH1, HRH3, HRK, HROB, HS3ST5, HS6ST3, HSD11B2, HSD17B3, HSF4, HSPA12A, HSPA1L, HSPB1, HSPB8, HTR2A, HTR7, HYDIN, IGDCC3, IGF2BP1, IGF2BP3, IGFBPL1, IGSF1, IGSF10, IGSF21, IGSF9, IL11, IL12A, IL13RA2, IL17RB, IL5, IL7, IMPDH2, INA, INCENP, INPP1, INPP4B, INPP5F, INS, INSL5, INSM2, INSRR, INTS6L, IPO4, IQCN, IRF6, IRX5, ISLR2, ISX, ITGA3, ITGA8, ITGB1BP2, ITM2C, ITPRIPL1, JAKMIP3, JAZF1, JHY, JMJD6, JPH1, JUN, JUP, KANK4, KAT2B, KBTBD6, KBTBD8, KCNA2, KCNAB1, KCNAB3, KCNB1, KCNC1, KCNC2, KCND2, KCNF1, KCNH3, KCNH6, KCNIP4, KCNJ14, KCNJ9, KCNK10, KCNK12, KCNK13, KCNMB2, KCNMB3, KCNN3, KCNQ2, KCTD19, KCTD4, KCTD8, KDM4C, KIAA0319, KIAA0513, KIAA1958, KIF11, KIF14, KIF15, KIF17, KIF18A, KIF20A, KIF20B, KIF22, KIF23, KIF24, KIF25, KIF2C, KIF4A, KIF5A, KIF5C, KIF6, KIF7, KIFAP3, KIFC1, KIFC2, KIRREL2, KIRREL3, KLF12, KLF15, KLF5, KLF9, KLHDC8A, KLHDC9, KLHL29, KLHL34, KLHL4, KLRG2, KNDC1, KNL1, KNTC1, KREMEN2, KRT19, KRT33A, KRT9, KRTCAP3, L3MBTL4, LAYN, LCA5L, LCE3A, LDHA, LDHD, LEFTY1, LEMD1, LGALS3BP, LGI3, LGI4, LGR5, LHFPL2, LHFPL3, LIFR, LIN28B, LIN54, LINGO2, LIX1, LMNB1, LMNB2, LMO1, LMO3, LMTK3, LNP1, LNX1, LOC389831, LONRF2, LPAR1, LPCAT2, LRCH1, LRGUK, LRIF1, LRIG1, LRP1B, LRR1, LRRC36, LRRC38, LRRC39, LRRC3B, LRRC4, LRRC4C, LRRC71, LRRC73, LRRC75A, LRRC8C, LRRCC1, LRRN1, LRRN3, LRRTM1, LRRTM3, LRRTM4, LRTM2, LSMEM1, LTK, LURAP1L, LY6E, LY6H, LYLDT1, LYPD5, MAB21L2, MACF1, MACROH2A2, MAD2L1, MAGOHB, MAJIN, MAMDC4, MAMLD1, MANEAL, MAP1A, MAP1LC3A, MAP3K1, MAP3K20, MAP3K5, MAP6, MAP7, MAP7D1, MAPK11, MAPK4, MAPK8IP1, MAPT, MAST3, MASTL, MATCAP2, MATN2, MATN3, MATN4, MBD2, MBNL3, MC4R, MCAM, MCC, MCF2L2, MCM10, MCM2, MCM4, MCM6, MCM8, MCRIP2, MDGA1, MDK, ME1, MED12L, MELK, METAP1D, METTL1, MEX3B, MFAP2, MGAT4C, MIA, MICAL3, MIS18BP1, MIX23, MKI67, MLIP, MMP1, MMP15, MMP16, MMS22L, MND1, MNS1, MNX1, MOAP1, MORN3, MPP3, MRAP2, MROH7, MSI2, MST1, MST1R, MSTN, MT-ND6, MTCL1, MTFP1, MTFR2, MTHFD2, MTSS1, MTUS1, MTUS2, MUSTN1, MYB, MYBL1, MYBL2, MYCBPAP, MYCN, MYH3, MYH7, MYL7, MYLK2, MYO15A, MYO19, MYO1D, MYO6, MYOT, MYOZ3, MYRIP, MYSM1, N4BP2L1, NAIP, NALCN, NALF2, NANOG, NAP1L2, NAV3, NCALD, NCAN, NCAPD2, NCAPG, NCAPG2, NCAPH, NCDN, NCOA7, NDC80, NDRG2, NDRG4, NDST3, NEB, NEBL, NECAB1, NECTIN1, NECTIN3, NEFH, NEFL, NEGR1, NEIL1, NEIL3, NEK2, NEMP1, NETO2, NEURL1, NFATC4, NFIB, NHEJ1, NHS, NHSL3, NKAIN1, NLRP3, NME4, NME5, NMRK1, NMU, NMUR1, NNAT, NOL10, NOL3, NOS1AP, NOX5, NPAS1, NPFF, NPHP1, NPPA, NPPC, NPW, NRBP2, NRCAM, NRG1, NRGN, NRIP3, NRN1L, NRP1, NRSN1, NRXN1, NRXN3, NSG2, NT5DC3, NTHL1, NTRK1, NTRK2, NTRK3, NTS, NUDT1, NUDT15, NUF2, NUP210, NUP62CL, NUSAP1, NXPH1, NXPH2, NXPH3, NXT2, ODC1, OIP5, OLA1, OMG, ONECUT2, OPCML, OPHN1, ORC1, OSBPL3, P2RX5, P2RX7, P4HA2, PABIR2, PABPC1L, PACRG, PACSIN1, PAG1, PAK3, PAK6, PALM3, PAM, PAPPA, PAQR3, PAQR6, PAQR9, PARM1, PARPBP, PARVA, PBK, PC, PCCB, PCDH10, PCDH17, PCDH20, PCDH7, PCDH9, PCDHA11, PCDHB15, PCDHB6, PCLAF, PCLO, PCNA, PCOLCE, PCOLCE2, PCSK1, PCSK1N, PCSK2, PDE11A, PDE1C, PDE2A, PDE4A, PDE4DIP, PDE7B, PDGFRA, PDIA2, PDK1, PDLIM5, PDP1, PDSS1, PDZD2, PDZK1, PDZRN3, PEBP4, PEG10, PEG3, PER3, PERM1, PGAM5, PGM2L1, PHF21B, PHGDH, PHLDB1, PHYHIP, PID1, PIF1, PIGZ, PIK3R1, PIK3R3, PILRA, PILRB, PIMREG, PINK1, PIP4P2, PIR, PITHD1, PITPNM1, PJA2, PKIA, PKIB, PKMYT1, PKNOX2, PLA2G10, PLAGL1, PLB1, PLCB1, PLCD4, PLCL1, PLCXD1, PLCXD3, PLEKHA8, PLEKHB1, PLEKHG3, PLEKHG4B, PLEKHG5, PLK1, PLK4, PLPPR4, PLS1, PLXNA4, PLXNC1, PMP2, PMP22, PNMT, PNPLA7, POC1A, PODNL1, POF1B, POGLUT2, POLA2, POLD1, POLE2, POLQ, POLR1E, POLR1G, POLR3D, PPAT, PPFIA2, PPFIA4, PPFIBP1, PPFIBP2, PPM1J, PPP1R17, PPP1R1A, PPP1R26, PPP1R9A, PPP2R2B, PPP2R2C, PPP2R3B, PRC1, PRICKLE1, PRICKLE2, PRIM1, PRKACB, PRKAR2B, PRKCB, PRKCE, PRKCZ, PRKN, PROK2, PROS1, PROX1, PRPF19, PRPH, PRPH2, PRR11, PRRT2, PRRX2, PRSS50, PRTFDC1, PRUNE2, PRXL2B, PSAT1, PSD2, PSEN2, PSRC1, PTCHD1, PTGIS, PTGR1, PTH1R, PTH2R, PTN, PTPN13, PTPN3, PTPN5, PTPRD, PTPRF, PTPRH, PTPRM, PTPRN, PTPRT, PTTG1, PTTG2, PXDNL, PYGM, QPCT, QPRT, RAB11FIP4, RAB15, RAB26, RAB27B, RAB33A, RAB36, RAB3B, RAB6B, RACGAP1, RAD18, RAD51, RAD51AP1, RAD54B, RAD54L, RAD9B, RAMP2, RAMP3, RAP1GAP2, RAPGEF4, RAPGEF5, RAPGEF6, RASD1, RASGEF1A, RASL10B, RASL11B, RBFOX2, RBFOX3, RBM22, RCAN2, RCN1, RDM1, RECQL4, REEP1, REEP6, REPS2, RET, RETREG1, RFC3, RFC4, RFC5, RFESD, RFLNA, RFTN1, RFWD3, RGS11, RGS17, RGS4, RGS5, RGS7, RGS9, RHBDD2, RHBDL3, RHBG, RHCE, RHOC, RHOU, RIBC2, RIMS1, RIMS3, RIPOR3, RIT2, RLN2, RMI2, RNASEH2A, RNASEL, RND2, RND3, RNF11, RNF112, RNF150, RNF32, RNFT1, ROBO2, ROBO3, ROM1, ROPN1B, RORA, RORB, RPA4, RPH3A, RPH3AL, RPL22L1, RPL39L, RPP30, RPS6KA2, RPS6KA6, RPUSD4, RRM1, RRM2, RRP9, RSPH1, RSPH4A, RSRP1, RTKN2, RTL5, RTN4, RUMY4, RUNDC3B, RUVBL1, RYR2, S100A1, S100A6, S100B, SAAL1, SACK1D, SALL4, SANBR, SAP30, SAPCD1, SAPCD2, SARAF, SASS6, SATB2, SCG2, SCG5, SCGN, SCLT1, SCML1, SCML2, SCML4, SCN2A, SCN3A, SCN7A, SCN9A, SCPEP1, SCRG1, SDK1, SEC31B, SEMA3C, SEMA3E, SEMA3G, SEMA4D, SEMA6D, SEPTIN12, SEPTIN4, SERINC1, SERINC2, SERPINA5, SERPINB6, SERPINE2, SERPINI1, SESN3, SEZ6L, SFRP1, SFXN2, SGIP1, SGK2, SGO1, SGO2, SGSM1, SH3BP5, SH3GL3, SH3KBP1, SH3TC2, SHANK3, SHC1, SHCBP1, SHD, SHF, SHISA3, SHMT2, SIAE, SINHCAF, SIPA1L2, SIX4, SKA1, SKA2, SKA3, SLAIN1, SLC12A5, SLC12A8, SLC16A1, SLC16A10, SLC16A12, SLC17A5, SLC18A1, SLC18A2, SLC19A2, SLC1A1, SLC1A5, SLC1A6, SLC22A15, SLC22A16, SLC22A17, SLC22A4, SLC25A10, SLC26A11, SLC27A2, SLC2A11, SLC2A6, SLC30A3, SLC31A1, SLC33A2, SLC35F2, SLC35F3, SLC35F4, SLC35G1, SLC37A1, SLC38A5, SLC39A4, SLC43A1, SLC44A3, SLC45A1, SLC47A1, SLC4A10, SLC4A8, SLC60A1, SLC6A11, SLC6A12, SLC6A13, SLC6A2, SLC7A2, SLC7A4, SLC8A1, SLC8A2, SLC9A3, SLC9A5, SLCO1C1, SLCO3A1, SLCO4A1, SLCO5A1, SLFNL1, SLIT2, SLITRK2, SLITRK4, SMARCD3, SMC2, SMC4, SMO, SMOX, SNAPC1, SNCA, SNCAIP, SNCB, SNCG, SNPH, SNRPN, SNTG2, SNURF, SNX10, SNX16, SOBP, SOCS2, SORBS2, SORBS3, SORCS1, SORL1, SOWAHA, SOX10, SOX11, SOX4, SOX6, SOX9, SPA17, SPACA9, SPAG5, SPAG6, SPAG8, SPATA31A7, SPATA6, SPATS1, SPC24, SPC25, SPDYA, SPEG, SPINK5, SPMIP6, SPOCK2, SPOCK3, SPR, SPRN, SPRYD3, SPTB, SPTBN4, SRGAP1, SRR, SRRM4, SSBP2, SSTR2, SSX2IP, ST6GAL2, ST6GALNAC2, ST6GALNAC3, ST6GALNAC5, STBD1, STEAP2, STEAP3, STH, STIL, STK31, STK32A, STK32C, STK33, STMN4, STPG1, STRA6, STRC, STRIP2, STX12, STXBP5L, SULF2, SULT4A1, SUSD5, SUV39H2, SV2B, SYN3, SYNC, SYNGR3, SYNJ2, SYNM, SYNPR, SYP, SYT1, SYT13, SYT17, SYT3, SYT4, SYT5, SYT7, SYT9, TAC1, TACC3, TAF1D, TAF5, TAFA1, TAFA5, TAGLN2, TAL2, TBC1D3, TBC1D31, TBC1D8, TBX2, TBX20, TCAP, TCF15, TCF19, TCTN1, TDRD9, TEAD4, TEDC1, TEDC2, TEK, TEKT2, TEKT3, TERT, TESC, TET1, TEX15, TEX2, TFAP2B, TFAP2D, TFAP4, TFDP3, TFEB, TFRC, TG, TGIF2, TH, THEM4, THEM6, THRA, THSD7A, TIAM2, TICRR, TIGD3, TIMELESS, TK1, TKTL2, TLE2, TLE3, TLL2, TLN2, TMA16, TMBIM1, TMC2, TMCC3, TMEFF2, TMEM100, TMEM107, TMEM130, TMEM131L, TMEM132B, TMEM132C, TMEM158, TMEM163, TMEM176A, TMEM176B, TMEM178A, TMEM255A, TMEM35A, TMEM59L, TMEM74B, TMEM97, TMEM98, TMIE, TMLHE, TMPO, TNFRSF10B, TNFRSF21, TNFRSF25, TNNI3, TNNI3K, TNNT1, TNNT2, TOP1MT, TOP2A, TOX2, TP53, TP53I3, TPO, TPPP3, TPRG1L, TPX2, TRAIP, TRANK1, TRAP1, TRH, TRIM2, TRIM36, TRIM50, TRIM54, TRIM55, TRIM59, TRIM74, TRIP13, TRMT9B, TROAP, TRPC5, TRPM3, TRPV2, TSHZ2, TSPAN7, TSPOAP1, TSPYL6, TTC21A, TTC39A, TTF2, TTK, TTLL7, TUBA1A, TUBB2A, TUBB8, TUSC1, TWIST1, TYMS, UBA2, UBASH3B, UBE2C, UBE2S, UBE2T, UBR7, UGT8, UHRF1, ULBP2, ULK2, UNC5A, UNC5D, UNG, UPP1, UPP2, USP44, UTRN, UTS2, UTS2B, VASH2, VAX2, VMO1, VPS13C, VRK1, VSNL1, VSTM2A, VSTM2L, VWA5A, VWCE, VXN, WDHD1, WDR62, WDR76, WEE1, WFDC2, WNT11, WNT4, WNT5B, WSB1, WSCD1, WSCD2, WWC1, XAGE3, XKR4, XKR5, XRCC2, XYLB, YPEL4, ZBTB12, ZBTB16, ZC3H8, ZCCHC12, ZDHHC11, ZDHHC23, ZEB2, ZFHX3, ZFP2, ZFP82, ZFPM2, ZFR2, ZKSCAN1, ZMYND12, ZNF107, ZNF114, ZNF121, ZNF124, ZNF185, ZNF214, ZNF239, ZNF257, ZNF300, ZNF354A, ZNF365, ZNF367, ZNF385B, ZNF423, ZNF431, ZNF439, ZNF485, ZNF486, ZNF503, ZNF516, ZNF519, ZNF540, ZNF551, ZNF556, ZNF560, ZNF57, ZNF581, ZNF608, ZNF620, ZNF649, ZNF652, ZNF660, ZNF682, ZNF69, ZNF695, ZNF711, ZNF718, ZNF800, ZNF804A, ZNF829, ZNF83, ZNF93, ZSWIM5, ZWILCH, ZWINT, ZYG11A

Column: Table_9.xlsx-hubGenes_MMturquoise-ARHGAP11A
Caption: Click here for additional data file
Genes (87): ASPM, ATP2B4, AURKA, BIRC5, BLM, BRIP1, BUB1, BUB1B, CCNA2, CCNB1, CDC45, CDCA2, CDCA4, CDCA5, CDKN3, CDT1, CENPA, CENPE, CENPF, CENPU, CEP152, CHAF1A, CHEK1, CHEK2, CKS2, DEPDC1B, DHFR, DLGAP5, DSCC1, E2F1, E2F3, ERCC6L, EXO1, FANCI, FEN1, GINS2, GMPS, H1-5, H2AX, HASPIN, HELLS, HJURP, HMGB3, KIF15, KIF4A, LRR1, MAD2L1, MAP7D1, MCM10, MCM2, MND1, MYBL2, NCAPG, NCAPH, NEIL3, NTRK1, OIP5, PIF1, PLK1, PMP22, POC1A, POLA2, PTPRH, PTTG2, RAD51, RFC4, RNASEH2A, RNF11, RUMY4, SAAL1, SACK1D, SAPCD2, SCG2, SERINC1, SKA3, SLC16A1, SPC24, SPC25, STX12, TACC3, TICRR, TPX2, UBE2C, UBE2S, UHRF1, VRK1, ZNF695
